Paper: PMC7345955
Source: Rummagene, which extracts columns of genes from supplementary tables. Genes are given as human symbols even where the study used another organism, and not in the table's order.

Column: BMRI2020-2790679.nxml--Parental_gene
Caption: This mechanism can be widely found in GC-related circRNAs (**Table 1**)  circRNA-miRNA-mRNA/protein network in GCFBXO22ZEB1NR4A2CDC25BCDC25AITGB1USP3PRKCBYY1/PCIF1ENTPD4KRT80CACUL1, MMP-19SIX1/vimentinE2F2COL1A1/COL4A1/CDK6WNT2MYC/NOTCH1AKT1/mTOR pathwayPTEN/PI3K/AKT pathwayPI3K/AKT/JNK pathwayPTEN/PI3K/AKT/ERK pathwayPTENp27 Kip1p21LATS1RUNX1CAV1FOXO3
Genes (19): ARPC1B, ATAD1, ATXN7, CCDC9, CD44, ERBB2, FAT1, HIPK3, KLHL24, LARP4, NHSL1, NRIP1, OSBPL10, PIP5K1A, RHOBTB3, SFMBT2, SLC71A1, YAP1, ZFR

Column: BMRI2020-2790679.nxml--Targeted_mRNA_protein
Genes (18): CAV1, CDC25A, CDC25B, E2F2, ENTPD4, FBXO22, FOXO3, ITGB1, KRT80, LATS1, NR4A2, PRKCB, PTEN, RUNX1, TCEAL1, USP3, WNT2, ZEB1
